Paper: PMC12429120
Source: Rummagene, which extracts columns of genes from supplementary tables. Genes are given as human symbols even where the study used another organism, and not in the table's order.

Column: ijms-26-08376.nxml-Table_1-Target
Genes (12): GATA4, HAND1, IFNB1, LHX2, MSX1, NANOG, POU5F1, RPL27, RPS29, SOX1, SOX17, SOX2
